Gene lists read by software from the paper's tables and supplementary files (Rummagene). Names were converted to human gene symbols, whatever the organism studied; row order is not kept.

Genes (6): CALR, CFD, MCAT, MTR, TDO2, TFF2
Column: main.nxml--UF
Caption: during the 2014 influenza season, and GO and MS during the 2016 influenza season (**Table 2**)  Distribution of influenza B lineages (Yamagata and Victoria) in selected Brazilian states according to year, 2014–2016YamagataDFGOMSMTPIROSPTOTotal

Paper: PMC9558098
